Gene lists read by software from the paper's tables and supplementary files (Rummagene). Names were converted to human gene symbols, whatever the organism studied; row order is not kept.

Genes (6): ANPEP, PECAM1, CD14, NGFR, PTPRC, PROM1
Column: 41598_2018_Article_29947.nxml--Tube_1
Caption: Four different cytometry tubes containing 300 μL of **1**  Markers and fluorophore used in the flow cytometry-based cellular characterization studiesCD106CD30—CD13HLA-A,B,CCD11CD45

Paper: PMC6070555
